Gene lists read by software from the paper's tables and supplementary files (Rummagene). Names were converted to human gene symbols, whatever the organism studied; row order is not kept.

Genes (31): BMP2 BMP7 CCL20 CCR2 CD14 CD163 CD19 HPRT1 IL10 IL13 IL17A IL17F IL22 IL23A IL6 IL7 JAK1 JAK2 JAK3 MRC1 NCAM1 PTPRC SOCS1 SOCS2 SOCS5 STAT1 STAT2 STAT3 TGFB1 TNF VEGFA
Column: annrheumdis-2018-214944supp001.docx-0-PCR

Paper: PMC6585277
